Paper: PMC9720260
Gene lists read by software from the paper's tables and supplementary files (Rummagene). Names were converted to human gene symbols, whatever the organism studied; row order is not kept.

Column: DataSheet1.docx-6-Gene_symbol
Caption: Click here for additional data file
Genes (83): EXOC3L2, PLVAP, DOCK6, CDH5, SLCO2A1, HEYL, USHBP1, RAMP2, SCARF1, CLEC14A, TEK, GIMAP7, ESAM, SMAD6, NOTCH4, TMEM255B, PLXND1, BCL6B, PCDH12, GIMAP5, PRX, TMEM88, ADCY4, EMCN, ARAP3, ZNF366, CASP12, HYAL2, RAMP3, LAMB2, GIMAP6, HECW2, TNS2, SHE, NOSTRIN, ICAM2, NHERF2, PECAM1, ADGRL2, SOX18, FHOD1, GIMAP1, ARHGEF15, ADGRL4, ACVRL1, RGCC, AFAP1L1, CCM2L, LDB2, DIPK2B, TMEM204, CYYR1, MMRN2, GRK5, EGFL7, ECSCR, GALNT18, CASKIN2, MATCAP1, PDGFRB, ENG, ROBO4, CD93, TBX2, DLL4, GJA4, VWF, HSPA12B, GIMAP8, EPAS1, GNG11, KDR, FLT4, TIE1, SH2D3C, FGD5, RIPOR1, STARD8, PEAR1, GPR4, HIGD1B, FLT1, TAOK2
